Gene lists read by software from the paper's tables and supplementary files (Rummagene). Names were converted to human gene symbols, whatever the organism studied; row order is not kept.

Genes (575): AACS, AASDHPPT, ABCA1, ABCF2, ABHD12, ACAT1, ACAT2, ACLY, ACTB, ADAMTS1, ADAMTS12, ADD3, ADK, AFAP1, AFTPH, AHCYL1, AHNAK2, AK3, AKAP8, AKR1A1, AKR1B1, ALDH1A3, ALDH3A2, AMACR, AMOTL2, ANKFY1, ANPEP, ANTXR2, ANXA4, ANXA6, ANXA7, AP2B1, AP2M1, APOBEC3B, ARF1, ARFGAP3, ARHGAP18, ARHGAP23, ARHGEF10, ARHGEF12, ARL3, ARL8B, ARRB1, ASAH1, ASPH, ATAD2, ATP2B4, ATXN2, AURKB, B4GALT4, BAG3, BAIAP2, BASP1, BCAR1, BCAR3, BMS1, BPTF, BTF3, BUB1, BZW1, C1orf198, C8orf82, CALD1, CALR, CAMK2D, CAPG, CASP2, CASP3, CAT, CBR1, CBX1, CC2D1A, CCDC86, CCNB1, CCT2, CCT7, CD109, CD151, CD44, CD63, CD81, CDC20, CDC27, CDC5L, CDCA5, CDCA8, CDCP1, CDH4, CDK2, CDK6, CEBPB, CEBPZ, CENPE, CEP170, CFL1, CHAC2, CHMP4C, CISD2, CKAP5, CLIC1, CMBL, CMPK1, CMTM3, CNN3, CNNM3, CNOT12, COBLL1, COL12A1, COL6A2, COL6A3, COPA, COPS2, CPA4, CPEB4, CRAT, CREBBP, CRIM1, CSPG4, CSTB, CTIF, CTNNB1, CTSB, CTSC, CTSZ, CTTN, CXCR4, CYB5R3, CYP51A1, DCDC2, DCTN6, DCXR, DDR2, DDX20, DDX21, DEK, DHCR7, DHFR, DHRS7, DHX33, DIAPH3, DLGAP4, DLGAP5, DNAJB4, DNAJC5, DNAJC6, DPYSL2, DPYSL3, DSC3, DST, DSTN, DTL, DYNC1I2, EEF1A2, EIF3L, EIF3M, ELL, ELP2, EPB41L1, EPHA2, ETF1, ETS1, EXT1, EXT2, F11R, F3, FADS2, FAH, FAM111A, FAM111B, FAM120A, FANCI, FAR1, FCF1, FGF2, FHL2, FKBP4, FLII, FLYWCH2, FMNL2, FNBP1, FNBP1L, FOXP1, FRG1, FSTL1, FZD6, G3BP2, GAPDH, GAPVD1, GBE1, GBF1, GCDH, GEMIN4, GFRA1, GIPC1, GMPPA, GMPS, GNA13, GNAI2, GNL3, GNL3L, GOLM1, GPR180, GRSF1, GSTM3, GSTO1, GSTP1, GTPBP4, GTSE1, HADHA, HAT1, HDAC1, HK1, HM13, HMGB1, HMGB2, HMOX1, HNRNPA1, HNRNPA3, HP1BP3, HPCAL1, HPRT1, HS1BP3, HSPB1, HTATSF1, HTRA1, IDH1, IFIT1, IFITM3, IFT25, IGFBP3, IL18, INCENP, IPO4, IPO5, IQSEC1, ISG15, ITFG1, ITGA2, ITGA5, ITGA6, ITGAV, IWS1, JUN, KGD4, KIF21A, KIF23, KIFC1, KPNA2, KRT19, KRTCAP2, L2HGDH, LAMP1, LARP1, LARP4, LASP1, LCMT1, LDAF1, LHPP, LIMA1, LMAN1, LMAN2, LMNA, LMO7, LNPEP, LOX, LPIN1, LPP, LRRC8D, LSM2, LSS, MAEA, MAGED1, MAGT1, MAN1B1, MAP1A, MAP1S, MAP7D3, MAPRE1, MASTL, MATN2, MB21D2, MBD3, MBOAT2, MCM4, MCMBP, MED18, METAP2, MIER1, MKI67, MKLN1, MME, MMP1, MMP14, MNAT1, MORF4L1, MORF4L2, MPHOSPH10, MPRIP, MRPL10, MRPL27, MRPL39, MRPS10, MSN, MTSS1, MVP, MYL2, MYL9, NAMPT, NAP1L1, NAT10, NCLN, NDFIP2, NECAP1, NECAP2, NEDD1, NEDD4L, NEK7, NEU1, NIPBL, NKRF, NLRP10, NMRAL1, NOL10, NOL9, NOLC1, NQO1, NRP1, NUCKS1, NUDT21, NUMB, NUP153, NUP155, NUP35, NUP98, OSBPL2, OSBPL6, OSTF1, OTUD6B, PACS1, PAK2, PC, PCYT2, PDE4DIP, PDLIM1, PDLIM7, PDXDC1, PDXK, PES1, PFAS, PFN2, PGM2, PGM5, PHACTR4, PHLDA2, PHLDA3, PHLDB2, PICALM, PIN4, PIP5K1A, PKN2, PKP2, PLAT, PLAUR, PLEC, PLIN2, PLK1, PLOD2, PLS3, PM20D2, PNMA2, PNN, PNP, PNPO, PNPT1, POLA1, POLD2, POLE, POLR1A, POLR1E, PPAT, PPM1G, PPP1CB, PPP1R9B, PPP2R1B, PPP2R5C, PPP4R2, PPP6R3, PRNP, PRPF6, PRPS1, PRRC2B, PRSS23, PSAP, PSMB7, PSME4, PSTPIP2, PTCD3, PTDSS1, PTPN12, PTPN2, PUS7, PXDN, PXN, PYGL, QTRT1, RAB10, RAB12, RAB13, RAB1B, RAB30, RAB32, RAB35, RAB8A, RACGAP1, RAD18, RAE1, RAF1, RALB, RAP2B, RAPH1, RASSF7, RBM27, RBM28, RBM42, RBPJ, RCC2, RELA, RETSAT, REXO4, RFK, RHOA, RHPN2, RIF1, RNF169, RPAP1, RPL10A, RPL15, RPL19, RPL21, RPL32, RPL36, RPS19, RPS3A, RPS5, RPS6KA3, RRBP1, RRM2B, RRP1B, RRP8, RTN3, RTN4, S100A13, S100A16, SACK1A, SDCBP, SEC24B, SEC24D, SEC31A, SERPINB2, SERPINB5, SERPINB7, SF3B2, SFRP1, SFXN3, SH3PXD2B, SIRT2, SKP2, SLC12A4, SLC23A2, SLC25A17, SLC25A22, SLC25A4, SLC29A1, SLC39A14, SLC3A2, SLC7A1, SMAD4, SMARCA4, SMARCD1, SMARCE1, SMPD4, SNAP29, SNW1, SNX15, SNX19, SNX3, SNX9, SON, SPAG1, SPATS2L, SQSTM1, SRBD1, SREK1, SRGAP1, SRSF9, SSRP1, STAMBP, STAT1, STAT6, STK3, STK38, STK4, STMN1, STOM, STXBP1, STXBP3, STXBP6, TACC1, TAF5, TBL1XR1, TEAD1, TERF2IP, TFB2M, TFIP11, TGFBR3, TIMM13, TJP1, TJP2, TMEM205, TMEM87B, TMPO, TMX2, TMX3, TOP2A, TOP2B, TOPBP1, TOR1A, TPM2, TPT1, TPX2, TRA2A, TRAPPC9, TRIP12, TSFM, TSLIG3B, TSPO, TSR1, TTLL12, TUBA1B, TUBB, TWF2, TXNRD1, TYMS, UAP1L1, UBE2J1, UBE2S, UBE2T, UBR5, UCK2, UGCG, UHRF1, UNC45A, UNG, UVRAG, VDAC1, VEZF1, VIM, VPS29, VPS45, VPS8, WASL, WBP2, WDR1, WDR43, WDR74, WT1, WWC1, YAP1, YME1L1, YRDC, YTHDF2, ZFC3H1, ZNF217, ZNF22, ZRANB2
Column: 44319_2024_217_MOESM3_ESM.xlsx-Protein_vs_RNA-Genes

Paper: PMC11387499
